Source: Rummagene, which extracts columns of genes from supplementary tables. Genes are given as human symbols even where the study used another organism, and not in the table's order.

Genes (547): AARS2, AATF, ABCB1, ABCB6, ABCD1, ABCF1, ABCF2, ABCF3, ACAD11, ACIN1, ACLY, ACSL3, ACSL4, ADD3, ADNP, AFG3L2, AGPS, AKAP1, AKAP17A, AKAP8, AKAP8L, ALDH18A1, ANLN, ANO6, AQR, ARAP1, ARHGAP12, ARHGAP17, ARHGEF10L, ARHGEF40, ARID1A, ARVCF, ASPH, ATP13A1, ATP1A1, ATP2A2, ATP5F1A, ATXN2, ATXN2L, BAG6, BCLAF1, BMS1, BOP1, C2, CAMSAP3, CANX, CAPN1, CAPRIN1, CCAR1, CCAR2, CCDC9, CDC27, CDC5L, CDK12, CDK20, CEBPZ, CEMIP2, CEP131, CFI, CHERP, CHTF18, CLASP1, CLASP2, CLPTM1, CLPX, CLTC, CMTR1, CNOT10, CNTNAP1, COBLL1, COL18A1, COLGALT1, COPA, COPB1, COPB2, COPG1, COPG2, CPS1, CPSF1, CPSF2, CPSF3, CPSF6, CPT1A, CRNKL1, CSDE1, CSTF3, CTNNB1, CTNND1, CTPS1, CTR9, CTTN, CUL2, CUL4A, DBR1, DCD, DDB1, DDX1, DDX17, DDX18, DDX20, DDX21, DDX23, DDX27, DDX3X, DDX3Y, DDX41, DDX42, DDX46, DDX50, DDX51, DDX54, DHCR24, DHX15, DHX16, DHX29, DHX30, DHX33, DHX37, DHX38, DHX40, DHX57, DHX8, DHX9, DIAPH1, DNAAF5, DNAJC10, DNAJC16, DNMT1, DUS3L, ECPAS, EFTUD2, EHHADH, EIF2B5, EIF3A, EIF3B, EIF4B, EIF4G1, EIF4G2, ELAC2, ELOA, ELP1, ELP2, EML4, EPB41, EPB41L2, EPB41L5, EPHA2, EPRS1, ERCC2, ERCC3, ERMP1, ESF1, ESYT1, ESYT2, ETFA, EWSR1, EXOC1, EXOC3L4, EXOSC10, FADS2, FAM120A, FANCD2, FARP1, FASN, FASTKD1, FHOD1, FIP1L1, FLII, FMNL2, FMR1, FNDC3A, FNDC3B, FOCAD, FTSJ3, FUBP1, FXR1, FXR2, GAPDHS, GASK1B, GATAD2A, GBF1, GCN1, GEMIN5, GGCX, GIGYF2, GLG1, GNL2, GNL3L, GOLGA2, GTF2I, GTF3C3, GTF3C4, GTPBP1, GTPBP4, H4C1, HACD3, HADHA, HAUS5, HBS1L, HCFC1, HDLBP, HELLS, HKDC1, HMMR, HNRNPL, HNRNPM, HNRNPR, HNRNPU, HNRNPUL1, HNRNPUL2, HOOK1, HOOK3, HP1BP3, HSD17B4, HSP90AA1, HSP90AB1, HSPA5, HSPA9, HYOU1, IARS1, IARS2, ICAM1, IK, ILF3, IMMT, IPO4, IPO7, IPO9, IQGAP1, IQGAP2, IQGAP3, JAK1, KARS1, KHSRP, KIF13B, KIF15, KIF1C, KIF2A, KIF2C, KIF4A, KIFC1, KPNB1, LARP1, LARP4B, LARS1, LARS2, LAS1L, LBR, LDHB, LETM1, LGALS3BP, LIMA1, LLGL1, LLGL2, LMNA, LMO7, LRPPRC, LRRC3B, LRRC41, LSG1, LTN1, LUC7L3, MAGED2, MAN1B1, MAN2A1, MAP1S, MAP4, MARCKS, MARK2, MATR3, MCM3, MCM4, MCM5, MCM7, MED23, METTL3, MFN2, MICU1, MICU2, MLH1, MMS19, MOGS, MORC2, MRE11, MSH2, MSH3, MSH6, MTA1, MTA2, MTDH, MTO1, MTREX, MTSS2, MYBBP1A, MYO1B, MYO5C, MYO6, NAT10, NCAPD2, NCAPD3, NCAPG2, NCAPH, NCBP3, NCOR2, NDUFS1, NEMF, NHSL3, NNT, NOA1, NOC2L, NOC3L, NOL6, NOL9, NOM1, NSUN2, NUCLEOLIN, NUFIP2, NUP133, NUP153, NUP160, NUP188, NUP93, NUP98, NXF1, OBSL1, ORC3, OSBP, OSBPL3, PABPC4, PAF1, PARD3, PARN, PARP1, PATL1, PBXIP1, PC, PCCA, PCDHAC2, PDCD11, PDS5A, PDS5B, PDXDC1, PEG10, PEG3, PELP1, PFKL, PHACTR4, PKP2, PKP3, PLEKHA6, PLOD1, PNN, PNPLA6, POGZ, POLD1, POLR2B, POLR3A, POLR3B, POLRMT, POP1, POR, PPP1R12A, PRKDC, PRP4K, PRPF3, PRPF40A, PRPF6, PRRC2C, PRSS3, PSMD2, PSME4, PTCD1, PTCD3, PUM1, PUS7, PUS7L, QSOX2, RACGAP1, RAD50, RALGAPB, RANBP2, RANGAP1, RAPGEF6, RARS1, RAVER1, RBM10, RBM12, RBM12B, RBM14, RBM25, RBM26, RBM27, RBM39, RBM6, RER1, RIOK2, RIOX1, RPL13, RPL3, RPN1, RPS21, RPS23, RPS6KA1, RPS6KA3, RPS8, RPTOR, RRP12, RRP1B, SACK1D, SAFB, SAFB2, SAMHD1, SART3, SCD, SDAD1, SEC31A, SEC63, SEMA3B, SEMA4G, SF3B1, SF3B2, SF3B3, SFPQ, SFSWAP, SH3BP1, SIN3A, SKIC2, SKIC3, SLC16A3, SLC25A3, SLC25A6, SLC2A1, SLC2A13, SLC30A1, SLC35B2, SLC39A14, SLC3A2, SLC5A6, SLTM, SMARCA1, SMARCA4, SMARCA5, SMARCC1, SMARCC2, SMC1A, SMC2, SMC3, SMC4, SMC5, SMG6, SMPD4, SND1, SNRNP200, SRGAP2, SRPK1, SRPRA, SRRT, SRSF11, SSRP1, STAG1, STIM1, STRBP, STRN3, STT3A, STT3B, SUGP2, SUN2, SUPT16H, SUPT5H, SUPV3L1, SYCP1, SYMPK, SYNCRIP, SYNJ2, TAF15, TAF6, TAOK2, TARS2, TARS3, TBC1D4, TBC1D5, TBCD, TCF25, TECR, TEX10, TF, TFRC, TGM2, TGOLN2, THBS1, THOC2, THRAP3, TJP1, TJP2, TMEM33, TMPO, TMTC3, TOMM70, TOP1, TRAM1, TRIM24, TRIM28, TRIM33, TRIM56, TRIM71, TRIP13, TRMT1, TSR1, TUBGCP2, TUBGCP3, TXLNA, U2SURP, UBAP2, UBAP2L, UFL1, UHRF1, UPF1, UPF2, USP19, USP7, UTRN, VARS1, VIL1, VPS13D, WAPL, WASHC4, WBP11, WDHD1, WDR11, WDR33, WDR48, WFS1, WRNIP1, XAB2, XPO5, XPOT, XRCC5, XRN1, XRN2, YTHDC1, ZC3H14, ZC3HAV1, ZFP91, ZFR, ZNF326, ZNF579, ZW10
Column: 41467_2026_73806_MOESM4_ESM.xlsx-MS-Gene_names

Paper: PMC13396614
